Gene lists read by software from the paper's tables and supplementary files (Rummagene). Names were converted to human gene symbols, whatever the organism studied; row order is not kept.

Genes (9): TPT1 B2M COX5A CYBA FTH1 FLOT1 ACTB LTB EEF1A1
Column: 41598_2021_Article_3073.nxml--Symbol_gene_ID

Paper: PMC8654936
